Paper: PMC2865768
Gene lists read by software from the paper's tables and supplementary files (Rummagene). Names were converted to human gene symbols, whatever the organism studied; row order is not kept.

Column: grsb-2010-019.nxml--Gene_α; grsb-2010-019.nxml--Pattern_Gene
Caption: decreases, more and more nodes and edges will be added to the former graphs. **Table 4**  Connection degrees of identified genes in Network Type 2DESMYL9CSRP1ACTA2SPARCL1KCNMB1MgpSLC2A4myosinTPM3IL8S100A11HSPD1HNRNPA1DARSSRPK1IPL1PCBD1
Genes (17): S100A11, DARS1, MYH14, ACTA2, CSRP1, HNRNPA1, CXCL8, PCBD1, SRPK1, KCNMB1, TPM3, MYL9, SPARCL1, HSPD1, AURKB, DES, SLC2A4
